Paper: PMC13500899
Gene lists read by software from the paper's tables and supplementary files (Rummagene). Names were converted to human gene symbols, whatever the organism studied; row order is not kept.

Column: JCMM-30-e71329-s002.xlsx-Sheet1-NRGs
Genes (1433): A1CF, ABCF2, ABL1, ACAA1, ACO1, ADARB1, ADNP, ADNP2, AEBP2, AFF4, AGAP2, AGGF1, AGMAT, AHCTF1, AHDC1, AHR, AIRE, AKR1A1, ALX4, ANXA1, ANXA11, APEX1, APEX2, AR, ARFGAP1, ARG1, ARG2, ARID3A, ARID3B, ARID3C, ARID5A, ARID5B, ARNT, ARNT2, ARX, ASCC1, ASCL1, ASCL2, ASH2L, ASPSCR1, ATF1, ATF2, ATF3, ATF4, ATF6, ATF6B, ATF7, ATF7-NPFF, ATOH7, AVEN, BACH1, BACH2, BAD, BANP, BARX1, BARX2, BATF, BATF3, BAX, BBX, BCL11A, BCL11B, BCL3, BCL6, BCL6B, BCLAF1, BDP1, BHLHA15, BHLHE22, BHLHE40, BHLHE41, BMAL1, BMAL2, BNC2, BPTF, BRCA1, BRF1, BRF2, C19orf25, CANX, CARF, CAT, CBFA2T2, CBFB, CBX7, CCDC25, CCNT2, CD59, CDC5L, CDK2AP1, CDX1, CEBPA, CEBPB, CEBPD, CEBPE, CEBPG, CEBPZ, CELF4, CENPB, CERS2, CERS4, CERS5, CERS6, CFL2, CHAMP1, CHD1, CHD2, CHURC1, CIC, CKMT1B, CLK1, CLOCK, CNOT3, CNOT4, CNOT6, CPSF4, CPTP, CREB1, CREB3, CREB3L1, CREB3L2, CREB3L4, CREB5, CREBL2, CREBZF, CREM, CRTC2, CSNK2B, CSTF2, CTCF, CTNNB1, CUX1, CUX2, CXXC1, CXXC5, CYB5R1, CYCS, DACH1, DAZAP1, DBP, DDIT3, DDX20, DDX4, DGCR8, DHX36, DIABLO, DIDO1, DIS3, DLX1, DLX3, DLX4, DLX5, DLX6, DMAP1, DMRT2, DMRTA1, DNAJC21, DNMT1, DNMT3A, DNTTIP1, DPF1, DPF2, DR1, DRAP1, DTL, DUSP22, DUSP26, E2F1, E2F3, E2F4, E2F5, E2F6, E2F7, E2F8, E4F1, EBF1, EBF2, EBF3, EBF4, ECSIT, EDN1, EGR1, EGR2, EGR3, EGR4, EHF, EIF5A2, ELF1, ELF2, ELF3, ELF4, ELF5, ELK1, ELK3, ELK4, EMX2, ENO1, EP300, EPAS1, ERF, ERG, ESR1, ESR2, ESRP1, ESRP2, ESRRB, ESRRG, ETFB, ETS1, ETS2, ETV2, ETV3, ETV4, ETV5, ETV6, ETV7, EVX1, EVX2, EXO5, EXOSC3, EZH2, EZR, FAAP24, FANK1, FBXL19, FEV, FEZ1, FEZF1, FHL2, FIP1L1, FIZ1, FLI1, FOS, FOSB, FOSL1, FOSL2, FOXA1, FOXA2, FOXA3, FOXC1, FOXC2, FOXD2, FOXD3, FOXD4, FOXD4L1, FOXE1, FOXF1, FOXH1, FOXJ1, FOXJ3, FOXK1, FOXK2, FOXL1, FOXM1, FOXN1, FOXN2, FOXN3, FOXN4, FOXO1, FOXO3, FOXO4, FOXO6, FOXP1, FOXP3, FOXP4, FOXQ1, FOXS1, FUBP1, GABPA, GABPB1, GADD45A, GAR1, GATA1, GATA2, GATA3, GATA5, GATA6, GATAD1, GATAD2A, GCM1, GFI1, GFI1B, GIT2, GLI1, GLI2, GLI3, GLI4, GLIS1, GLIS2, GLIS3, GMEB1, GMEB2, GOT1, GPBP1L1, GPD1, GRHL1, GRHL2, GRHL3, GRHPR, GSC, GTF2A1, GTF2A2, GTF2B, GTF2F1, GTF2H3, GTF2I, GTF2IRD1, GTF3A, GTF3C2, GTF3C5, GTPBP1, GZF1, HADHB, HAND2, HCFC1, HCFC2, HCLS1, HDAC1, HDAC2, HDAC3, HDAC8, HDX, HES1, HES2, HES4, HES6, HES7, HESX1, HEY1, HEY2, HEYL, HHEX, HIC1, HIC2, HIF1A, HIF3A, HINFP, HIRIP3, HIVEP1, HIVEP2, HIVEP3, HLCS, HLF, HLTF, HLX, HMBOX1, HMG20A, HMG20B, HMGA1, HMGA2, HMGB1, HMGB2, HMGB3, HMGXB3, HMGXB4, HNF1A, HNF1B, HNF4G, HNRNPA0, HNRNPA1, HNRNPC, HNRNPH3, HNRNPLL, HNRNPUL1, HOMEZ, HOXA1, HOXA10, HOXA11, HOXA13, HOXA2, HOXA3, HOXA4, HOXA5, HOXA7, HOXA9, HOXB13, HOXB2, HOXB3, HOXB4, HOXB5, HOXB6, HOXB7, HOXB8, HOXB9, HOXC10, HOXC11, HOXC13, HOXC4, HOXC5, HOXC8, HOXD1, HOXD10, HOXD11, HOXD13, HOXD3, HOXD4, HOXD8, HOXD9, HP1BP3, HSF2, HSF4, HSF5, HSPA5, HTATIP2, HUNK, ID1, ID2, ID4, IKZF1, IKZF2, IKZF4, IKZF5, ILF2, ILF3, ING3, ING4, INSM1, IRF1, IRF2, IRF3, IRF4, IRF5, IRF6, IRF7, IRF8, IRX2, IRX3, IRX4, IRX5, IRX6, ISL1, ISX, IVD, JAZF1, JDP2, JRK, JUNB, KAT7, KCNIP1, KDM2A, KDM2B, KDM4A, KDM4B, KDM4C, KDM4D, KDM4E, KDM5A, KDM5D, KDM7A, KIF22, KLF1, KLF10, KLF11, KLF13, KLF14, KLF15, KLF3, KLF4, KLF5, KLF7, KLF8, KLRG1, KMT2A, KMT2B, LARP1, LARP4, LAS1L, LBX2, LCOR, LCORL, LDB1, LEF1, LHX2, LHX4, LHX6, LMO2, LMX1B, LRRFIP1, LSM6, LTF, LUZP1, LUZP2, LYL1, MAF, MAFA, MAFB, MAFF, MAFG, MAFK, MAGEA8, MAGEF1, MAP4K2, MAPK1, MAX, MAZ, MBD1, MBD2, MBNL2, MBTPS2, MCTP2, MDM2, MECOM, MECP2, MED30, MEF2A, MEF2B, MEF2C, MEF2D, MEIS1, MEIS2, MEIS3, MELK, MEOX1, MESP1, MESP2, METTL14, METTL3, MEX3C, MGA, MIEF1, MIOS, MITF, MIXL1, MKX, MLLT10, MLX, MLXIP, MLXIPL, MNX1, MORN1, MRPL1, MRPL2, MRPS25, MSANTD3, MSC, MSI1, MSI2, MSRB3, MSX1, MTA3, MTERF1, MTF1, MTF2, MTHFD1, MXD1, MXD3, MXD4, MXI1, MYB, MYBL1, MYBL2, MYC, MYCL, MYCN, MYEF2, MYLK, MYNN, MYPOP, MYRF, MZF1, NAGS, NANOS1, NAP1L1, NCALD, NCBP2, NCOA1, NCOA2, NCOA3, NCOR2, NELFA, NELFB, NEUROD2, NF1, NFAT5, NFATC1, NFATC2, NFATC3, NFE2, NFE2L1, NFE2L2, NFE2L3, NFIA, NFIB, NFIC, NFIL3, NFIX, NFKB1, NFKB2, NFXL1, NFYA, NFYB, NFYC, NHLH1, NHLH2, NKX2-1, NKX2-8, NKX3-1, NKX6-3, NME1, NMI, NNT, NOC2L, NONO, NPAS2, NPAS4, NPDC1, NR1H2, NR1H3, NR1H4, NR1I2, NR1I3, NR2C1, NR2C2, NR2E3, NR2F1, NR2F6, NR3C1, NR3C2, NR4A1, NR4A3, NR6A1, NRF1, NUCB1, NUP107, NUP133, NXPH3, ODC1, OLIG1, ONECUT2, OSR2, OTUD4, OTX1, OVOL1, OVOL2, OVOL3, P4HB, PARP1, PATZ1, PAX1, PAX5, PAX6, PAX8, PAX9, PAXIP1, PBX1, PBX2, PBX3, PBX4, PDCD11, PDLIM5, PDS5A, PEG3, PGR, PHF12, PHF2, PHF20, PHF21A, PHF8, PHTF1, PICK1, PIK3C3, PIR, PITX1, PKM, PKNOX1, PKNOX2, PLAGL1, PLG, PML, POLD2, POLE3, POLE4, POLR2A, POLR3A, POLR3G, POU1F1, POU2AF1, POU2F2, POU2F3, POU3F2, POU4F3, POU5F1B, POU6F1, POU6F2, PPARA, PPARD, PPARGC1A, PPP2R3B, PPP5C, PQBP1, PRDM10, PRDM11, PRDM12, PRDM15, PRDM16, PRDM4, PRDM5, PRDX5, PRKAA1, PRKAA2, PRNP, PROX1, PROX2, PRRX1, PRRX2, PSMA6, PSMC2, PSMD12, PTCD1, PTPMT1, PUM3, PURA, PURG, R3HDM2, RAB14, RAB18, RAB2A, RAB7A, RAD21, RAN, RARA, RARB, RARG, RB1, RBAK, RBBP5, RBBP9, RBFOX2, RBM17, RBM22, RBM3, RBM42, RBM7, RBM8A, RBMS1, REL, RELA, RELB, REST, RFC2, RFC3, RFX1, RFX2, RFX3, RFX5, RFX7, RFX8, RFXANK, RHOXF1, RIOK2, RLF, RNASEH2C, RNF114, RNF138, RORA, RORB, RORC, RPL35, RPL6, RPP25, RPS10, RPS4X, RPS6KA5, RREB1, RUFY3, RUNX1, RUNX2, RUNX3, RUVBL1, RXRA, RXRB, RXRG, SALL2, SALL4, SATB1, SATB2, SCAND1, SCMH1, SCX, SEMA4A, SETBP1, SETDB1, SF1, SF3B1, SFPQ, SFT2D1, SHOX2, SIM2, SIN3A, SIRT6, SIX1, SIX4, SIX5, SIX6, SKI, SKOR1, SLC18A1, SMAD1, SMAD3, SMAD4, SMAD5, SMAD6, SMAD7, SMAD9, SMAP2, SMARCA1, SMARCA5, SMARCC1, SMARCC2, SMC3, SMPX, SMUG1, SNAI1, SNAI3, SNAPC4, SNAPC5, SND1, SNRNP70, SNRPB2, SOCS4, SOD1, SOHLH2, SOX10, SOX11, SOX12, SOX13, SOX14, SOX15, SOX17, SOX18, SOX2, SOX21, SOX30, SOX4, SOX5, SOX6, SOX7, SOX8, SOX9, SP1, SP100, SP110, SP140, SP2, SP3, SP4, SP5, SP6, SP8, SPAG7, SPDEF, SPI1, SPIB, SPR, SRBD1, SREBF1, SREBF2, SRF, SRP9, SRRM3, SSBP3, SSRP1, STAT1, STAT2, STAT3, STAT4, STAT5A, STAT5B, STAT6, STAU2, STK40, STUB1, SUCLG1, TAF1, TAF1A, TAF6, TAF7, TAF9, TAGLN2, TAL1, TAL2, TBL1XR1, TBP, TBPL1, TBX1, TBX15, TBX18, TBX19, TBX2, TBX21, TBX3, TBX5, TBX6, TCEAL2, TCEAL6, TCF12, TCF15, TCF21, TCF23, TCF24, TCF3, TCF4, TCF7, TCF7L1, TCF7L2, TCFL5, TEAD1, TEAD2, TEAD3, TEAD4, TERF1, TERF2, TET1, TFAM, TFAP2A, TFAP2C, TFAP2E, TFAP4, TFCP2, TFCP2L1, TFDP1, TFDP2, TFE3, TFEB, TFEC, TFF3, TGIF1, TGIF2, THAP1, THAP11, THAP12, THAP5, THOC2, THRB, TIA1, TIGD1, TIGD2, TIGD3, TIGD4, TIGD6, TIGD7, TIMELESS, TIMM44, TIMM8A, TMEM33, TOB2, TOPORS, TP53, TP63, TP73, TPI1, TPPP, TRAF4, TRIB1, TRIB3, TRIM21, TRIM28, TRIM69, TRIP10, TRMO, TRMT1, TRPS1, TSC22D4, TSN, TSNAX, TULP1, TWIST2, U2AF1, UBB, UBE2K, UBE2V1, UBP1, UBTF, UBXN1, UGP2, UQCRB, USF1, USF2, USP39, UTP18, VAMP3, VDR, VENTX, VEZF1, VPS4B, VPS72, VSX1, WDR83, WT1, XBP1, XPA, YBX1, YEATS4, YOD1, YWHAZ, YY1, YY2, ZBED2, ZBED5, ZBTB10, ZBTB11, ZBTB14, ZBTB16, ZBTB17, ZBTB18, ZBTB20, ZBTB24, ZBTB25, ZBTB26, ZBTB3, ZBTB32, ZBTB33, ZBTB34, ZBTB35, ZBTB37, ZBTB38, ZBTB39, ZBTB40, ZBTB41, ZBTB42, ZBTB43, ZBTB44, ZBTB45, ZBTB46, ZBTB47, ZBTB48, ZBTB49, ZBTB5, ZBTB6, ZBTB7A, ZBTB7B, ZBTB8A, ZBTB8B, ZC3H7A, ZCCHC14, ZCCHC17, ZDHHC24, ZDHHC5, ZEB1, ZEB2, ZFHX2, ZFHX3, ZFP1, ZFP14, ZFP2, ZFP30, ZFP37, ZFP41, ZFP62, ZFP64, ZFP69B, ZFP91, ZFP92, ZFPM1, ZFX, ZGPAT, ZHX1, ZHX2, ZHX3, ZIK1, ZKSCAN1, ZKSCAN2, ZKSCAN4, ZKSCAN5, ZKSCAN8, ZMAT2, ZMAT4, ZNF10, ZNF101, ZNF107, ZNF114, ZNF12, ZNF121, ZNF124, ZNF132, ZNF133, ZNF135, ZNF136, ZNF138, ZNF14, ZNF140, ZNF141, ZNF142, ZNF143, ZNF146, ZNF148, ZNF154, ZNF157, ZNF16, ZNF160, ZNF169, ZNF174, ZNF175, ZNF18, ZNF181, ZNF182, ZNF184, ZNF189, ZNF19, ZNF195, ZNF20, ZNF200, ZNF202, ZNF205, ZNF207, ZNF211, ZNF213, ZNF214, ZNF215, ZNF217, ZNF219, ZNF22, ZNF222, ZNF224, ZNF227, ZNF23, ZNF232, ZNF233, ZNF236, ZNF239, ZNF24, ZNF248, ZNF25, ZNF250, ZNF253, ZNF254, ZNF26, ZNF260, ZNF263, ZNF264, ZNF266, ZNF267, ZNF273, ZNF274, ZNF275, ZNF276, ZNF28, ZNF280D, ZNF281, ZNF282, ZNF283, ZNF284, ZNF285, ZNF286A, ZNF287, ZNF296, ZNF30, ZNF300, ZNF316, ZNF317, ZNF319, ZNF32, ZNF320, ZNF322, ZNF324, ZNF324B, ZNF326, ZNF329, ZNF331, ZNF333, ZNF334, ZNF335, ZNF337, ZNF33A, ZNF33B, ZNF34, ZNF343, ZNF345, ZNF350, ZNF354A, ZNF354B, ZNF354C, ZNF358, ZNF362, ZNF366, ZNF367, ZNF382, ZNF383, ZNF385A, ZNF385D, ZNF391, ZNF394, ZNF396, ZNF397, ZNF398, ZNF407, ZNF408, ZNF41, ZNF410, ZNF414, ZNF415, ZNF416, ZNF417, ZNF418, ZNF419, ZNF420, ZNF423, ZNF425, ZNF426, ZNF43, ZNF432, ZNF433, ZNF438, ZNF439, ZNF442, ZNF443, ZNF444, ZNF445, ZNF45, ZNF451, ZNF460, ZNF461, ZNF462, ZNF467, ZNF468, ZNF470, ZNF471, ZNF48, ZNF483, ZNF484, ZNF485, ZNF486, ZNF487, ZNF490, ZNF493, ZNF496, ZNF497, ZNF500, ZNF503, ZNF506, ZNF507, ZNF510, ZNF511, ZNF512, ZNF514, ZNF516, ZNF517, ZNF518A, ZNF519, ZNF524, ZNF526, ZNF527, ZNF529, ZNF530, ZNF532, ZNF534, ZNF536, ZNF540, ZNF541, ZNF543, ZNF544, ZNF547, ZNF548, ZNF551, ZNF552, ZNF554, ZNF556, ZNF557, ZNF561, ZNF562, ZNF563, ZNF564, ZNF566, ZNF567, ZNF569, ZNF57, ZNF571, ZNF572, ZNF573, ZNF574, ZNF576, ZNF577, ZNF579, ZNF580, ZNF581, ZNF582, ZNF583, ZNF584, ZNF585A, ZNF585B, ZNF587, ZNF587B, ZNF589, ZNF592, ZNF597, ZNF598, ZNF599, ZNF600, ZNF606, ZNF607, ZNF610, ZNF611, ZNF613, ZNF614, ZNF615, ZNF620, ZNF621, ZNF622, ZNF623, ZNF625, ZNF626, ZNF627, ZNF628, ZNF629, ZNF630, ZNF639, ZNF644, ZNF646, ZNF649, ZNF652, ZNF654, ZNF655, ZNF658, ZNF66, ZNF662, ZNF664, ZNF667, ZNF668, ZNF669, ZNF670, ZNF671, ZNF675, ZNF677, ZNF678, ZNF680, ZNF682, ZNF683, ZNF684, ZNF687, ZNF688, ZNF689, ZNF69, ZNF692, ZNF695, ZNF696, ZNF697, ZNF699, ZNF7, ZNF700, ZNF704, ZNF706, ZNF708, ZNF709, ZNF71, ZNF710, ZNF711, ZNF713, ZNF717, ZNF726, ZNF730, ZNF736, ZNF737, ZNF74, ZNF740, ZNF746, ZNF749, ZNF75A, ZNF75D, ZNF76, ZNF761, ZNF763, ZNF764, ZNF768, ZNF77, ZNF770, ZNF771, ZNF772, ZNF774, ZNF776, ZNF777, ZNF778, ZNF782, ZNF783, ZNF785, ZNF787, ZNF789, ZNF79, ZNF790, ZNF792, ZNF793, ZNF799, ZNF8, ZNF80, ZNF800, ZNF805, ZNF808, ZNF81, ZNF813, ZNF814, ZNF816, ZNF821, ZNF823, ZNF827, ZNF83, ZNF830, ZNF831, ZNF836, ZNF841, ZNF844, ZNF846, ZNF853, ZNF860, ZNF875, ZNF878, ZNF879, ZNF883, ZNF891, ZNF91, ZNF92, ZNF93, ZNF98, ZNF99, ZRSR2, ZSCAN1, ZSCAN12, ZSCAN16, ZSCAN18, ZSCAN2, ZSCAN20, ZSCAN22, ZSCAN23, ZSCAN25, ZSCAN26, ZSCAN30, ZSCAN31, ZSCAN4, ZSCAN5A, ZSCAN5B, ZSCAN9, ZSWIM1, ZXDA, ZXDB, ZXDC
